Source: Rummagene, which extracts columns of genes from supplementary tables. Genes are given as human symbols even where the study used another organism, and not in the table's order.

Genes (2247): MSMO1 USP44 RTL9 GALNT12 HOXC8 CNGA3 AKNAD1 EPOR SOBP PPL MXRA5 TSPAN7 MPO VASH2 CST2 CST1 CDC14A KLHL5 IGFBP1 NME5 RASGEF1A BEAN1 ATP1A2 CYP2S1 ACSS3 TP53I11 ITGB8 SHISA3 CALB2 ATP1B1 LEF1 ITGA7 FHDC1 CCL2 SCN8A TSTD1 NR4A3 THSD1 PCGF5 CHODL TM6SF1 STXBP2 STIM2 VIT RHCE MYOCD NID2 RAB9B NXN EPHX4 ESAM PYGB MRAP SLC7A3 ALK LCP1 RPTN PLPP1 TENM2 HS3ST3A1 ABCG1 KCTD4 TENT5C GPRC5B CPA3 CFAP57 HOXD4 CRNKL1 ITGA10 RCN3 IL4R FAM20C IGFBP5 CXCL3 SEMA3D MLLT3 HOXA11 CSF3R SAMD11 SYTL1 RBPMS HEPH TCF7 RIMS1 LRRC71 LAMA5 LGALS9 FAIM2 H2AC7 DLX5 CEBPA CD84 DRC1 PLCD1 CYRIA SPON2 SLPI AFAP1L2 SLC24A3 FTHL17 DDX43 TEKT5 SOWAHD MFAP5 ABCC2 ALDH5A1 APOD SAMD5 SOAT2 NTNG1 RASSF2 ARHGDIB KRTAP2-3 OOEP NAMPT ZNF467 BST2 PRR7 NPM2 IFI30 MAP3K5 TXK ANKRD44 CACNB2 AKR1B10 TMEM229B ARMH4 FPR3 MX1 CMKLR1 PLEKHG4B MFSD6 ARVCF UCN2 PLCXD3 ADGRL3 NEDD4L ABRACL PRKCZ LOXL1 IGLL1 SLITRK4 PRKAR2B FRMD7 PHYKPL LRRC17 LRRC2 CCL7 DENND2C TMT1B PLCB4 PMAIP1 PDGFD GJA1 FN1 ANKRD6 SLC1A7 AEBP1 MRAP2 RPS4Y2 SLC35F2 LYSMD2 BATF2 GPALPP1 ADCY2 PNMA3 IMPA2 ALDH3B1 MFNG RUNX3 CTNND2 CD4 H2BC5 CLEC12B GPX3 CTAG2 GTF2I ADRA2C KCTD1 SLC7A2 ADAM32 CFAP43 RAI2 OR2B6 GJB3 OMD KIAA1671 ARSG ABCA3 COL4A6 PAPSS1 MAOA SNPH ERMN TBX15 LDLRAD3 IL33 HAND2 FOXS1 PITX1 CRYM HSPB6 ITGB5 CSF2RB PTGFR TTYH2 PAQR5 COL8A1 LGR4 ESRRG BTG1 PCOLCE2 OLFM1 KRT18 C11orf96 OXCT2 AQP3 SOX11 GNAI1 N4BP3 COL17A1 KLHDC7B PCSK6 SEMA6D DAAM2 GCLM USP53 ABLIM1 PCDH7 MARCKS RBP4 BATF S1PR2 VCX3A SERPINA5 IGSF1 MESP1 TSPAN12 BNC1 ENDOU NTNG2 TP53TG3D EYA2 SLC35E4 FGF13 CD70 CAMKK1 H2AC17 ADAMTS9 SCUBE3 MYPN PCBP3 STARD5 GTSF1 ITPK1 TRIB2 GRK5 PSG4 COLEC10 C3AR1 XPNPEP2 KLF7 OLFM4 RCAN3 H2BC21 PCDH19 ADAMTS19 CDS1 EFNB1 FCHSD2 HOXC11 STAC EPPK1 CTHRC1 HAPLN3 PLEKHH2 FMN1 PROM2 MEIS1 SLC2A9 TCAF2 RUNX2 MPHOSPH6 SERPINB2 SDK1 TIAM1 KCNQ3 CRLF1 FGF1 FSHR KAT6B TIAM2 COL4A5 ACOT12 SPATA31H1 ETS2 CPNE7 PLAT IL24 SPTLC3 CHI3L2 GDF5 SHC2 TAMALIN OGFRL1 COMP HBE1 COLQ SCG2 MFAP4 ADGRE1 RGS9 TMEM154 CAV1 OSBP2 CEP41 C5AR2 STC1 FER1L6 CTSZ PRSS21 TACSTD2 ARHGAP20 ARHGEF26 SNAI1 PABPC4L GAP43 CMTM1 LY75 C11orf52 CACNB3 SYTL3 ADH1A CCPG1 LEPR SARDH CLIC6 ADH1B SCT TNK2 GCNT1 ZNF804A USP2 FMO3 TRPM8 FRMD6 TWIST1 PID1 IRX2 PTGER3 TMEM217 HMCN1 RGS17 RASSF5 GUCY1B1 EDIL3 EBF4 TSPAN32 MSX2 TAGLN GZMK HOXA7 ACSS1 ENPP2 SLC7A7 DSP CCN6 MYOM1 CRACD CLEC2B DLX2 GPR88 SYNGR1 GRIN3B GDNF ISOC1 TRPC4 RIMS4 PODN CLMB ADCY7 NEMP2 BDKRB2 ERCC6 COL4A4 JUP ZMAT4 SHOX INSYN2A CYFIP2 RUMY3 PSG1 RET LITAF PPM1L NET1 MT1E COL8A2 SEMA3E XDH PDZRN4 TOGARAM2 PRKCH TRABD2A RSPO3 LRRC15 TRPA1 TMEM132D NHERF2 ATCAY SPRR2E DKK2 SPX RHOV SOD3 MCMDC2 SEMA3C RFLNB USP48 FOXE1 GKAP1 HMGCS1 MTMR11 SLC4A4 PNRC1 RIMS3 NRN1 RIPK4 ANPEP MMP12 LRP8 OSR2 GYG2 SUSD3 C14orf39 ZNF521 MT1B HIVEP3 MITF COL11A2 FCRLB NTRK2 SULF1 TNFRSF10C ATP2A2 H2BC9 KCTD8 MUC5AC TPD52 DOCK4 VPS53 APOLD1 DLX1 ZNF880 HGF WARS1 SNX10 SPRR2A LBP CD55 PRPS1L1 LILRB3 ADD3 PLAAT2 FOXC1 COL23A1 RARA PLEKHA6 MPZL3 NLRP2 PDE10A CES1 SLIT3 IL17B PDGFRL MYOZ3 SERPINE2 ACAT2 CCDC110 CPA1 ECHDC2 FOXL1 GSTM5 HLA-DRB1 KCNH1 ZBTB46 DLX3 CCDC181 KRT9 C2orf66 COLEC12 SMAD9 PLIN4 DLX6 CRYAB ARMCX2 LFNG CDH11 SOX9 CDH10 THBD QPCT CASP1 PITX2 CLDN1 STS ANKRD34B FBLN5 EPHB6 CACNG8 RGS4 IFIT2 FBLN7 PPM1N KLF12 ALCAM SHC4 CLCA2 LGI4 ARHGEF10L CCL13 CDC42EP2 PLCD4 SGCG RASL11A HLA-DQB1 MEGF6 CLEC18B NHLRC4 TPK1 CD59 CCN2 RARRES1 MYOC PDLIM3 GCK DKK1 GRAMD1B SPINK13 CMKLR2 BDNF FIGN FBXO41 RDH10 DLK1 EREG CEBPB CCL4L2 NKX2-5 LYPD1 NEK7 IGF2BP3 SLC25A29 EGR4 HOXA4 KRT34 LMO3 PHLPP1 ITGA1 OLFML1 GPER1 ISM1 CD79A ADAMTS5 SMURF1 GDF10 ANKRD2 MFRP STK17B OGN LPCAT3 KREMEN1 TOR4A ZP1 HHEX NHSL2 EFCC1 DIPK2A PCSK1 ATP10A GMFG LBH HDAC1 ADAP2 PLXNA4 CHMP4C KCNU1 GAL3ST4 SLC38A5 HRCT1 MAP3K6 GALNT3 GLRB SLC38A1 SLC8A3 SLC7A14 CYP26B1 ATP6V1B1 SLC27A6 PDLIM5 AMDHD1 FAM167A PEG3 NCF2 RGS7 RBM24 NCF4 MARCHF1 FBLN2 ARID5B WT1 GPR39 VAMP8 TSPAN1 CDH2 HEYL SALL1 PHYHD1 PHF10 ARL6IP6 IGFBPL1 HIC1 MT1F VLDLR NAP1L2 FZD4 SLITRK5 KIFAP3 BMP6 PEAR1 EPB41L3 MAGEL2 TRIM69 CRIP1 CA4 VWCE SECTM1 ATP8B4 FADS3 AIF1L PLAAT1 NGEF MOK USP18 WASF3 HLA-A PLCH2 CHRNA7 GNG2 ID1 BMP2 H4C13 ZG16B ACTG2 MARVELD2 FAM133A ARRDC2 SLC6A16 PCYT1B PKD2L1 NPTX1 MKRN3 HHIPL2 DENND2A EBF2 C1QB ADAM23 CCDC85A CD1D NIPSNAP3A HLA-DRB5 TYROBP NFATC4 SALL2 H3C6 HSD17B7 FCGBP IGF1 DPEP2 NEB CCL4 DOCK3 SLC22A3 GPR37 PKP1 PARM1 NEDD9 CAV2 CD80 P2RY14 FAM228A CCDC88C SCIN FBXL2 ABTB3 ARFGEF3 RPS6KA1 P2RX5 TMEM176A MYO10 UGDH TMEM233 MCOLN2 NDUFC2 DIRAS2 ADORA2B APOE GAREM1 PLK5 CADPS NOTCH2 GRTP1 CAMK4 LMTK3 RIN2 ANO1 ICAM4 SORT1 SBSN MGAT5B SLAMF7 ADAMTSL5 STMN3 FAM13C CXCL6 SLITRK6 LGR5 PDGFA FANCB AMOT ITGA11 MAOB KRTAP20-2 IBSP CHN1 C1QTNF9B LYPD6 HSPA2 ATP6V1C2 CD274 REEP2 MSLN CDH26 CALD1 CSPP1 OASL RTN4RL1 DCN SMIM1 HPCA AOPEP KISS1 FLNC TNFRSF21 CNTNAP2 TBC1D2 BPIFB4 SACK1B TMEM91 MYCT1 CTAG1A FGF9 KRT15 H3C7 SH3RF2 CDKL4 TP63 RPS6KA6 TSLP CLDN5 NFE2 SNX18 FNDC1 IGF2BP1 CPNE5 GRK3 DCSTAMP KCNQ1 CRYBG3 FHOD1 RIPOR2 PTK7 KCNJ8 JHY LTC4S C1orf167 DNAJC6 OSGIN2 TNFRSF9 PNLIPRP3 ADGRF4 TSPOAP1 ADAMTSL2 PBX1 GNGT2 ARHGAP44 CCKAR CCL28 SLC7A8 CPXM1 CDKN1C CTSB CLEC3B SEMA7A CCDC160 MGAM CLDN11 SERTAD4 ANGPTL4 SLFN13 GAB3 GRIN2A UNC13A NMNAT2 DAPK1 TEX29 SOCS2 TCIM HAAO GATA2 MARK1 RIPOR3 PKDCC HOMER2 ST6GALNAC3 NMB ANKRD16 EVA1C FBXL13 SLAMF9 RAB11FIP1 USP54 RAP1GAP IGFBP3 CARD16 SFRP1 CIART CCNA1 AGMO BACE2 LMO2 TWSG1 RAB38 FOLR3 SKIDA1 OAF RRAGD TFPT PHACTR2 LRATD2 KIAA1549L MBNL3 FOXC2 RIPPLY2 N4BP2L1 MMD ANKRD42 CYP24A1 ISG20 SNCA CH25H OSM CRLF2 PTCH1 BBOX1 ELN LRRK2 AP3B2 FNDC5 HDAC9 PHEX BDH2 SERPINI1 CYP2E1 ACTR3C RIPK3 NRP1 TMEM178A OSR1 SPAG4 NPC1L1 ERO1B ESPNL MLXIP PELI2 CAND2 C3orf80 SLCO4A1 TNIK BLOC1S2 EIF1AY STOX2 KIF17 SLC27A2 TAF4B SLC35F4 SPANXD FNDC4 SMPDL3A HBG2 IL6ST BTBD8 FRZB CGA SATB2 BEND5 GSTT1 IL31RA PLG AQP1 TRIM14 TMEM200A CYBB ICAM1 CHRDL2 SMYD3 KCNF1 CYP27C1 TRPC3 SEMA5A ACOT4 HMGCR CPEB2 SPATA13 MEST CXCL12 CHSY3 PTN OR5H14 MICAL2 COL15A1 HOXD9 PODXL TSPAN9 RTN4R PAGE5 IRF7 FAM117B TMEM100 GLYATL2 TNFAIP3 MARCHF9 TSHB PAK3 TFAP2C HTR1F MDK SH3GL2 PCSK2 B3GLCT ID3 PSG8 ARAP2 IL11 MAP1B KCNN4 GAGE8 RNF180 NTRK1 ESYT3 PCDHA8 NKAIN2 KIAA1217 CRTAM TSPAN18 ECEL1 DOK6 CMTM8 FADS1 NTN4 BATF3 AREG C2CD4C NLRP3 FAXC NAT2 SNAP25 ZIC4 VNN2 CCN4 OR10A6 CPT1A PGAP4 HEY1 LRATD1 IL15 SARM1 CSF3 CASQ1 MYRIP GSX1 LOC728392 SLC6A15 KY PLXNC1 CPB1 MPZL1 PPM1H COL6A6 IRF2BPL BIRC3 DUSP26 S100A4 FAM241B P2RY1 NRK THBS4 ZNF185 ADRA1B TMEM44 RHOU NETO1 USP43 PRRT1 HDIP1 TMEM255A CEBPD HPD GUCY1A1 AK5 MTUS2 FNDC11 POU2AF3 HBG1 CDH4 XG FOXP2 ADAMTS6 EDNRA RANBP3L TFPI2 ST6GAL1 AFAP1L1 LAMA2 C4A PRR5L EPDR1 PCDHB4 SRD5A3 EPHB1 SLC4A11 DLK2 KRT14 DOK1 DEPTOR ST6GALNAC5 TAC3 CIITA FAM3C SVEP1 PAIP2B RASGRP3 ACTA2 MAP3K9 ZNF727 SHOX2 SUSD2 BPGM PLPP4 FXYD6 NMU DOCK2 RSAD2 BCL11B MMP1 TRHDE SFMBT2 SPMIP6 DMRTA1 F12 SLC9B1 C11orf87 PIEZO2 IL20 VAX2 CYB5A ENC1 NGFR LTF CCND2 EID1 LRRC61 NLRP10 UTS2 MSRB3 GALNT1 BEX1 NFIB ITPRID2 F2R RNF144B SMAGP PADI2 PGBD5 ARC MAPKAPK3 PLA2G4C CBR3 PRSS12 SPTSSA PIK3R5 PLA1A RGSL1 KRTAP1-4 NPR1 GREB1L DLL4 ASIC4 ASPHD2 PTHLH IL18 ZNF704 NSG1 HSPB8 CDCA7 NOG ZNF703 KIT KLHL30 PRDM16 RGS2 NOVA1 PDHX KCNMB1 ABCA7 HOXC12 S100A9 EBF3 TCEAL7 PIANP STAT4 CXCL8 RADX TLE2 SULT1B1 LAPTM5 ADAMTS7 CCDC102B RFX8 SPEF2 ZNF536 SAMD9L OAS2 ARHGAP6 BCAM GATA4 HOXD3 MOSPD1 SIM1 DNAI3 KCNIP3 CYP39A1 GALNT15 SLC26A4 GPR20 HS3ST3B1 EGF MAPK10 GK DIRAS1 ASPN LAIR1 VCAM1 AGT PPARGC1A HAPLN1 POU5F1 CFAP206 CYYR1 SPTLC2 DCDC2 SIPA1L2 SMAD1 OAS1 CELF2 COL21A1 CHL1 TMEM132A CMPK2 MGP IL6R CHRD STARD4 HHIP IER2 STK32B THRSP UBE2D4 UPK1B SST MEGF9 SERPINE1 HS3ST2 SFRP2 TNFSF10 TEK SGIP1 PLXDC1 BEST1 PTPRH RADIL ATOH8 FGFBP2 EYA1 RARRES2 ATF7IP2 AFP PSD4 TLE1 PAX9 S100A8 ABHD17C ABI3BP TRIM5 ZIM2 COXFA4L3 ACKR4 DNAH5 STXBP6 NTF3 ALOX5 HSD17B2 AKR1C3 SERPINB9 LANCL3 PRICKLE2 SCRG1 EBF1 NR5A2 CABCOCO1 NRGN LUZP2 EPGN FAM47E SEMA6A UCP2 LDLRAP1 HSD11B1 WIF1 TMEM51 DCHS1 TMEM35A BDH1 FSD1 CFI CST4 RERG MGAT3 ZNF365 EN1 CIMAP3 RAC2 PRR15 TP53TG3 HEY2 COBL TMEM52B GSC SLC26A6 IL12A HOXC9 GCH1 HCLS1 LOXL4 IFI44 ITGA2 CATSPERT STMN2 CARD10 SLC51B SCN9A LSAMP SMIM43 VEGFA IFIT3 CRACDL CSRP2 SAPCD1 ADGRL4 KRTAP1-1 COL18A1 VSIG2 LMNA RGPD2 CACNA1H PKNOX2 CCNO C4B PRLR RPS6KA2 XYLB GLS LY86 SNTB1 CPA4 TINAGL1 TMEM171 RBPMS2 HLA-DRB4 FRK CYTL1 SH3BP1 KCNQ5 HPSE2 CHST2 ERAP2 ERICH5 NPTXR CFAP92 SPOCK2 ANGPTL5 TMEM178B TNFSF15 SERTAD2 APBB2 DEF6 ENTREP2 C1QTNF12 THEMIS2 ARMC2 RHBDL2 SULF2 NALF2 FBN2 NINJ2 FRMD5 CXCL2 SRGN KLHL29 VAT1L CLEC2L FLT1 NR2F1 DSG2 NTN5 NR4A1 PDE4DIP AFF2 CDC42EP3 NPR3 F2RL1 CASS4 SLC2A5 CAPN9 NPAS3 ALDH1A1 CLEC2D GLIS1 CYP1B1 HTRA1 ANKRD37 VWA1 SLC38A4 CCDC8 RCAN1 PDK4 WFDC1 EFHD1 HOXC5 NUP210 RNF144A CKMT2 CFTR GABRA2 GSTM1 ARHGAP22 ADPRH RXFP1 CABLES1 C4B_2 IL3RA THBS2 RASD1 ADH6 SPIRE2 LYST CSDC2 IL11RA NR0B1 IGF2 CMTM4 SULT4A1 LAMP5 DOCK5 PEG10 LRRC8C DDO GBGT1 S1PR3 ATF5 STK33 GAS1 MCTP1 CCK GPCPD1 NEXN NLRP1 DNAJC22 CD109 CDH15 HOXA10 ADGRG2 MAD1L1 GLYATL1 INSYN2B ALX4 PTGIR ADAM12 BEX5 ADAMTS8 RASL12 CASP12 PRSS23 LRMDA CRIP2 ADAMTSL1 CST6 SLC1A2 GMDS ZC3H7B MINAR2 F11R CCDC184 NPTX2 SLC38A8 REEP1 SSTR1 GPM6B RDH5 PTGS2 HOXC6 STOM MYH13 BEX2 PIGZ IGSF5 PNP KCNE5 KCTD14 LRRN1 CSTA C3orf70 FIBIN GLI2 FOXO1 WNT2B NMNAT3 CTAG1B NECAB3 TNFSF4 PPP1R9A MACROD2 TLR4 CLDN4 GLCCI1 PLEKHG1 FCMR SH2D5 CAPS FRAT1 PTPRR NCAM2 RFLNA DCBLD2 NAP1L3 TXLNB RND3 INKA2 IFI44L EVA1A FRY PDZD2 VNN1 ITIH5 FCRLA STOX1 SLC16A14 ANKRD1 SLC2A4 PPP2R2C HLA-DMB NR4A2 TTC9 TRH SHANK2 CDON MYH9 ERVMER34-1 MYBPH ESM1 DOP1B SCG5 FOXF1 RARB NEU4 ST3GAL5 KIAA0319 IDI1 ACSL4 LIMS3 OVCH1 RNLS PTER SGCE AMPH PTPRQ NOX4 KYNU C1QTNF7 ZFY BHMT HS6ST1 C22orf31 AKR1B15 HCAR3 DUSP10 GAS6 CCL8 F3 ADGRD1 TMEM176B VWF NKX3-2 CEND1 SYT15 GLI1 DENND2D ZNF423 SMKR1 SIRPA MMP3 NBPF20 STAMBPL1 COL5A1 CHRDL1 SYDE2 LRCH2 KCNE2 PGM5 DHCR7 HLA-DMA KLF8 SLC19A3 RPS4Y1 BDKRB1 HMGA2 ELOVL7 HAS3 HOXA3 SLC14A1 MT1A COL14A1 BCL2A1 ERRFI1 FGF20 INHBA KRTAP2-2 ACVRL1 CERCAM SPATA6L CLGN PROSER2 C1QTNF3 ZNF257 MTMR1 GABBR2 PRKG2 FOLR1 CCL5 PPP2R2B EPHA7 ZBTB38 TNC LTBP3 RND2 SCN4B ICAM2 IL13RA2 HOXB6 SNX25 PREX2 PTPN22 TCF21 BRINP1 IL16 ADCY4 DYSF RNF157 IL1A LIF COL11A1 SYNE3 URAD GNG11 KRT33B ASPRV1 MEGF10 TPTEP2-CSNK1E ADA2 ALKAL1 C2 SLC7A4 MEOX2 MBNL2 ATP2B4 CTTNBP2 HOXD8 CFAP263 HOXC4 JPH2 SH3TC1 COL9A2 TUBA3C SEC16B H3C12 RGCC SAMD12 HPCAL1 CHN2 GRIK2 LHFPL4 ADGRG6 GJA3 FAT3 HOXB5 HCK UBL4B MAN1A1 USP46 PTPRD ADAMTS14 C1GALT1 PLA2G3 TMEM71 ABLIM3 DEMA1 KCNK12 MB FILIP1L SNCAIP MKX MARCHF3 ADGRL2 TMEM158 PAMR1 MCAM TMEM121B RAET1G NOTCH3 GLP2R PAPLN ADORA1 CAVIN2 RASL11B KRT19 KCNJ6 PARD6B ADAM19 PLAC1 CD22 FRRS1L CD74 PDE4C RASGRP1 MBP CTSC HES4 HSD17B14 EPB41L2 C16orf89 MYH15 TSPAN8 JCHAIN PLAAT5 IFNGR2 HSPB3 SPRR2B FBXO16 LRP1B SLC2A1 GPR21 RHBDL3 CIDEA AQP5 RGS10 DPY19L2 KLF5 CCL3 DACT3 PIK3AP1 PNMA8B TENT5B SCUBE1 TRIM63 CPM AKR1E2 SACK1C CNTNAP3 DTX4 PDE1C RASGRF2 REM1 PDE4D ASB9 SLC16A4 ISL1 TMTC1 TMEFF2 DACH1 CYP51A1 CACNG6 CLIC2 GJB2 PTGDR2 GIPC3 PNPLA3 RCOR2 NREP KCNB1 DOK7 GUCY1A2 CT55 LIPH FAM124B WNT10B BAMBI APBB1IP NFASC CHST1 DAPL1 ROR2 RENBP PENK CX3CL1 HSPB2 IL26 COX6B2 CADM3 GREM1 PLEK2 CXXC5 RAP2B LYPD3 ZMAT1 MMP27 PRSS35 SV2A LXN PDGFC PPM1E OLFML2B CATSPER1 DCDC1 CERS4 PCSK9 RECK NLGN1 MRC1 XYLT1 DYNC1I1 ITGBL1 PF4V1 MIOS PGF PPFIBP2 TREM2 SIX1 PITPNM3 TMEM255B SORCS2 TIMP3 CD69 QSOX1 EPB41L4A PATE2 AGPAT4 ANKRD29 AK9 CCN5 CAMK2A CPA2 VMO1 ECRG4 RGS5 FBXO15 LCE1F TDRP EEF1A2 OLR1 SLC1A3 CASK KDM5D VWA2 LRRC73 PPP1R14C CSF1R EHBP1L1 TBX2 KLF2 IGFBP2 RANGAP1 INPP5J PDE9A ELMOD1 FAM25G NUAK2 F10 NHSL1 SMARCA5 PROS1 CDH13 DNAJB4 PPP1R3B IRX3 REP15 SRRM3 AKAP19 ENAH PPP4R4 HCAR2 SIGLEC15 ZYG11A FAM162B ALDH2 CRMP1 KIF21B GPR83 FBXL16 EGFLAM PALMD EGR1 IDO1 PRKAA2 PSCA MATN2 UTS2B H2AC8 LOXL3 PTPN20 TLL2 HLA-DRA CSGALNACT1 GCKR SLC60A1 GPRIN2 PADI1 RGPD1 LEFTY1 PTPN14 SCN7A KSR1 DEPP1 LRRTM4 GARIN1A FASN KCNMA1 BMP4 LYPD6B RASSF9 TBC1D4 NKD2 ODAD1 PLCB2 SLC35D1 ADGRA2 PPFIA4 PLPP2 TDRD1 ACSM5 MT1X GLI3 MARCKSL1 SLC2A8 CRABP2 PTGS1 EYA4 IFI6 FZD5 SPOCD1 C1orf54 SHC3 MYLK PLCE1 TRIM55 CCNYL1 IRX5 CFD SLC9A5 STX1A H2AC14 CHLSN ACVR1C RIMS2 COL5A3 ADAMTS3 HOXC10 NEFM MMP10 TIFA DAB1 IGSF23 HOMER1 MAP4K3 MRGPRF AMPD3 CES4A PYCR1 IL1B VTN IL19 KRTAP1-5 IRX1 PDPN INSIG2 FCGR1A SESTD1 RNF182 LGALS12 KLK5 JCAD TNFRSF11B HBD FKBP1B SYNGR3 CCDC190 PTX3 ANGPTL2 ADCY1 CHRM3 ETNK2 OXER1 EPHA3 ARHGAP31 UNC5C DYNLT5 HES6 P2RY2 ENTREP1 ARL9 ADH1C ABCB4 PTGDR TRAK1 HSPB7 SCN3A UPK1A PDLIM1 IGFN1 EPSTI1 RTN2 BCHE LOX EXPH5 KBTBD11 P2RY6 MDM2 HOPX MOB3B POPDC3 BEGAIN C1S BLID NDNF CCL11 C1orf115 FUCA1 EDNRB CHST11 PRRX1 TMEM59L KIF5C SUSD5 CRHBP KCNK2 TFAP2A CD34 HOXA6 FAM81A H2AC20 FAM241A FBXW10B AFF3 RASAL2 FOXL2 SCARA5 CACNG7 TM4SF1 WNT2 NUDT13 PRUNE2 EMP1 ASMT HLA-DQA2 POSTN EGFL6 ZNF233 HR ELFN2 ZNF468 TARBP1 ABCA12 NRXN2 SOHLH2 CNTN4 SH3GL3 ELOVL2 TKT SNTG2 RAB3D MFAP3L CMYA5 DHCR24 SETBP1 LTB4R FZD10 GABRA5 DDIT4L NTSR1 CCL18 ZNF85 ERFE APCDD1L RMND5A ISL2 CNTNAP3B FSCN2 PLAU JAG1 ANK1 SYPL2 CAMK2N1 GPR146 ARL4C LYZ HIPK2 EPHB2 TUBB2B FKBP4 CFAP210 IL20RB SRGAP3 MTSS1 SOX15 AK4 OPCML TBXAS1 PCOLCE SLC37A1 BMPR1B H1-1 TSPAN2 FAM180A RAMP1 CCDC3 ERICH2 EEPD1 SOCS1 PLA2G2A LAMB3 H3C8 PGBD3 FABP3 CST7 TENT5A HBB H1-3 TEX12 C1orf53 ZFPM2 GCNT3 RGS18 CCDC68 ISG15 IER3 CUX2 TM4SF20 SMOC2 MET CBLB LTBP2 ODAD2 B4GALT1 SPP1 CXCL14 FGFR4 SUGCT GSTA1 SERPINF2 CDCP1 GJA5 FZD3 RASSF3 ANKH ANXA3 BAALC ENDOD1 RELL1 SMAD6 ASPA PDIA5 FLG ARHGEF16 PILRA HLA-DRB3 HES1 VIPR2 FOLH1 FBP1 NPFFR2 RBP7 ACAN TNS3 CPVL SAMD3 MCF2 ZDHHC15 GLDN FAM78B CLCN4 EMX2 GSTM3 ITGB2 ROR1 KRABD1 DAND5 HERC4 HAS1 MVD ITGA3 PECAM1 STEAP4 FCGR3B RTN1 MOXD1 KLHL23 PLEKHS1 SFRP4 CTSD KCMF1 TMEM130 KLF9 DLL1 TMTC2 SLC35G2 IL15RA TAFA5 KLHL35 HKDC1 LHFPL1 SCD GLIPR1 IQCK CMIP STON2 EEIG2 ADAMTS2 LACC1 ALX1 POLB PATL2 NMT2 SIK1 ULBP1 LTBP4 B3GNT5 GJC2 CD302 MUSK GABARAPL1 RSPO1 HYAL1 STRA6 NEK10 DIO2 MTUS1 SLC9A9 ANOS1 CMTM5 PCDH18 THBS1 NAGS FAM20A AR SIK2 ZNF541 FADS2 SEL1L3 LIPG SPANXA2 ECM2 NLRC5 SEMA3A CCDC180 MILR1 HECW2 DPP4 C6orf141 CCL20 CLDN23 FGL2 FBXO32 ALPL TRPV3 PDE5A COL4A1 CHRM2 LPAR3 PLA2G5 NNAT CRISPLD2 MSR1 COL4A3 HMSD HSBP1L1 HOXA2 ENPP4 TWIST2 HOXA9 SLC1A1 SYNDIG1 FOXP1 FGF7 BGN DKK3 RAB26 RETREG1 CXCL1 C1QTNF1 KRT17 EFNB2 BARX1 ECSCR IL4I1 EFEMP1 RAET1L OR51E2 CCL3L1 LOC391322 PCDHB15 VGF S100P ANTXR1 ABCC4 PSG7 EPB41L5 PCDHB12 CA12
Column: Supplementary_Data4.xlsx-g2_VS_g1_p005fc2_m-Unnamed_24
Caption: in the GC-MSCs based on the same criteria for circRNA screening (Fig. 3A and **Table SIV**)  Supporting Data

Genes (1485): CACNG7 GSTO2 CASK ALCAM TOR4A LDLR SLC38A5 SLC41A2 KRT17 ZYG11A GCNT1 TRIM14 TBCD IKBKB FBLN5 LDHA YTHDF2 AK9 FANCA GALNT15 EDIL3 ANKRD18B DOP1B PDE3A MT1H EPSTI1 PPFIBP1 TLE1 PDGFRB FAM3C IGFBP2 MOSPD2 RIMS1 SLC1A1 OBSCN PLEKHG3 SLC7A5 LRRK2 MEIS1 FLNA NDUFAF6 NFE2 WDR4 KCTD1 TRPC4 STON2 CEP95 MAP3K8 SERPINE1 ELOVL2 PPP3CA RECK LRRC37B CSGALNACT1 UACA FBLN7 TMEM205 TIAM1 ANKRD1 ATP8B4 IDI1 CCK ME1 GPR153 MX1 OAS2 ASAP1 SLC29A4 RPAP1 MAPKAPK2 BCAR3 SLC7A2 MEGF6 HDAC4 LSS SLC2A1 ADAMTS7 TES ZNF521 PTPN3 SULF1 GLIPR1 SRGAP3 CTHRC1 IFNGR2 CYP27A1 PARD6B CDC20 GPD1L SCN8A SMAD1 HOMER1 ARMC10 LPCAT3 DNAH14 PIK3AP1 GLI1 BLTP3A MT2A DPY19L1 ABCB1 VAT1L RBP1 MMP1 CALD1 THRB HS3ST3B1 PRR5L KDM4C RIMS3 MYO10 SMAD6 VIPR2 MRPS21 RBM10 SCG5 TF FBLN2 GAS6 CD74 PRTFDC1 INPP4B CADPS FBXO32 UBA2 TMEM178A RPS4Y1 ITGA7 CLMN ANK3 EML5 TNK2 HHEX ANO8 HSP90AB1 RRM2 IMPA2 FHOD1 PARP4 MMP16 SHANK2 TAF4B MED13L PFKP CENPN CCN2 PBX3 ATP9A AFP ME3 MARK1 CLGN SLC38A1 LY6E PITX1 EXOC6 NOTCH2 ZC3H12A MGST1 VEZF1 AP1M2 NIPSNAP3A ZNF652 CRIP3 RHOG SNX25 KRT19 EVA1C LAMA5 APBB1IP SCD LMNA H3C4 ADAMTS14 EPHX1 CYFIP2 SMURF2 FXYD1 PLAT PHEX RIN3 SLC26A6 FARP1 CNOT7 PTER ABCC1 LAMA4 MTUS1 AREG TRHDE DCHS1 B4GALT1 IVNS1ABP CNIH3 MMP9 CAMKK1 SPEG GSTT1 LGR4 DPY19L2 PMPCB MIER2 HMGCS1 DTX4 NTN4 MAP3K6 IGF2 CCDC18 E2F4 SRSF2 DECR1 HAS2 MPP2 CD1D NPC1L1 TMCC1 GK5 S100P SERPINE2 KLF9 KRT18 HOOK3 SLCO4A1 PUM3 NCAM2 TEC ST3GAL1 PTBP3 PXDN HAAO MBNL2 CCNYL1 CCNA2 GPRIN1 TTLL13 FRMD5 CRACD ADAMTS19 SIM1 LYZ SLC25A21 ATP6V1C1 DCBLD1 AMOT KLF12 CDK5RAP2 GRTP1 ARMH4 TMCC2 GK OTULINL FAM216A ARHGEF10L PTPRG FAM20C VTN IFI27 PLIN2 THBS2 STXBP6 EPHA3 ACSS3 SPAG9 LTBP3 RBM47 ACVRL1 CTAG2 F10 ANXA2 KRT14 H2AZ1 ENPP2 XG TMEM216 PTK7 SLC9A9 CELF2 PHLPP1 RSPO3 DMAC2 TMTC2 TMEM62 RHOBTB3 GOLM2 SYDE2 MFRP NFIA NAV3 SSH1 CELSR3 KIAA1217 MAP2 XYLT1 PLAU CPA4 FOXP4 KRT16 DENND2A FLNC PITPNM2 ADAMTS16 HES6 PDLIM5 KIT FERMT2 ANKRD44 NID1 HES1 AGT HDAC9 EPB41 SYPL1 ORC5 KYNU AKR1C1 CRIP2 WNK2 DDX3Y CORO7 LRCH2 HPRT1 ROR2 PPP4R3A PKP3 RAB28 ADAM23 COL11A1 ACTR3B CABLES1 HMGN1 CRISPLD2 HMGA2 PASK PDE4DIP PGD HTATIP2 DGKE AR FMNL1 BMP2K TMTC1 ANK1 MMD LOXL4 PAG1 RERE CMIP DVL2 CNTNAP3 IL4R COL14A1 PLCL1 PHACTR2 HIC1 ABHD5 CDC14A SYNGR1 NUP88 RIN2 ERRFI1 MPP1 POSTN PARD3B GREM1 PLXDC2 DNAJC6 B3GLCT FKBP1B TNFRSF1B CCNB1 RAPGEF5 KIAA1549L CRIP1 ZNF365 PLCB1 JAG1 CACNB3 SCARA3 EPB41L3 KSR1 ADGRA3 ABHD12 MAP4K4 THBS1 FBLN1 DHCR24 PLXNA2 LBX2 MOCOS MAPK8IP3 PIK3R2 PCSK2 RFX8 FMN1 APLP2 DPP7 FZD3 COL7A1 NT5C1A SETBP1 ABCC2 PREX1 PIEZO2 MYH9 MANBA SLC12A6 PTK2 FADS2 FAM178B DGKI SPTLC3 PNPLA3 ANKRD6 UTRN COL21A1 UAP1 EXOC3L4 PDLIM1 LPAR3 ATP1B1 CYP51A1 EFNB1 DYNC1LI1 SLC14A1 MCAM GABRE SECTM1 KCNK2 LIN54 CD44 SLC22A3 IFI44 SVIL BGN DHDDS EHBP1L1 CAMK4 RANBP17 ALDOC ST6GAL1 IFI30 COBLL1 PRPF40A MT1E RARRES2 TMEM98 TIAM2 ADGRD1 NDUFC2 SHC3 ASCC3 ANKH RFTN1 CDH4 RRAGD NUP214 GARNL3 GOPC CNNM2 PAQR5 MAN1A1 CMSS1 CAVIN2 MOXD1 PARN SYTL3 THY1 ADGRE1 SNAP47 CARHSP1 CENPI ABI3 UNC5C TMEM65 PIK3R4 C3 DCTN3 INHBA STARD4 PLEKHG4 KIAA1671 LAPTM5 NOTCH3 BOP1 RAI14 GLS PER3 PTGS2 SNRPA1 CCND1 SNED1 SEMA3A NEK4 PCMT1 MAD1L1 ATP11A EPB41L4B F11R PNLIPRP3 RCAN3 NUDT5 RPS6KA1 MAP4K3 MCM7 SPRYD7 TNFRSF21 EPHB1 RAB8B ERCC2 BACH2 CTPS1 ADCY7 EYA4 NDUFV2 MSI2 GMDS SLC7A11 HSH2D IL6ST ICA1 MLXIP CDON BCLAF3 GALNT1 CD55 DNAJC13 SEMA7A EXOC6B TMEM220 ANKRD36 SYNGR3 PHLDB2 STAMBPL1 NAMPT NRG4 ANO4 CAPG ETS2 MSMO1 HDAC1 DNMT1 FRY VASH2 NBPF10 CPED1 PPARGC1A MAP3K5 RASSF2 ALG13 HBG1 ATP6V0A1 NRK NLRC5 DCBLD2 CRLF1 PRKCI CXCL5 CATSPERT DHRS3 LSAMP FBXL7 MAPKAPK3 DOCK5 AFF3 H1-3 DCN EBF1 LAMA3 ZNF704 HTRA1 HPD CLU DCUN1D3 SLC39A8 NEK7 ZFHX4 ANKRD16 NHSL1 WLS ITGBL1 EYA2 KIAA1549 CYP24A1 STOML2 MAPK8IP1 FGFR4 FGFR3 ADAMTS8 SPAG4 ACSL3 VAPB ST3GAL5 BCL3 CCL3 CXCL12 FGFR2 UBXN2A DENND4A OGDH TNFAIP3 FYN MGAM GUCY1A2 USP46 LOXL3 LBH CD9 NTNG1 CHRM3 ARMC2 ZEB1 HBE1 TMEM39B TUFT1 EPB41L4A APBB2 SMG9 TP63 AK3 ALDH1A1 SFRP4 LSP1 RBM27 KREMEN1 FAM20A ANLN ADCY2 NEDD9 TMEM132A CLMB DARS2 PCNX1 GPR137B AGTPBP1 NBPF1 GFRA1 POPDC2 IL33 ABCA7 PDE4D DGKD COL8A1 SESTD1 CDKL4 EPB41L5 PDGFA ABI3BP NPTX1 CCND2 DCLK1 TSKU TRABD2A LMNB1 MYH14 SCUBE1 CCDC171 PNPT1 THSD1 EML1 CPSF1 TPST1 CDK7 PTDSS1 GINS2 KHDRBS3 PCDH7 ACOT12 PRP4K FASN EVA1A CELF1 PRKAR2B ADAM33 NRXN3 ADGRL2 CHN1 SCFD2 SEL1L3 KRT23 GALNT3 PRDX2 AKR1C3 SQLE OGA BEX3 AMBRA1 PLXNB1 ALDH3B1 TP53INP1 PTPRF CDC50A TTC13 NEFM SPON2 EYA1 CTDSPL STXBP1 MRPL14 CHEK1 JUP PLEKHH2 GTSF1 PCGF5 CEP152 ICAM2 PLXNA1 NPEPPS ZC3H7B VEGFA ITGA1 SALL2 ABCA3 RCN3 ETNK2 DOCK2 TOP1MT POT1 ZNF385D GLIS3 PTEN PREX2 LDLRAD3 GLI3 DYSF CPT1C UCP2 ADAM15 NEK10 PKN3 MET GAS7 MASP1 NIPAL3 C1GALT1 DST RPS6KA2 TENM2 PDIA5 RALBP1 ZRANB1 ACTA2 EMSY RDH10 GNG11 NEGR1 GLOD4 VWF NBPF3 RASGRF2 MBOAT7 MARCKSL1 OSBPL1A ADAM12 SPIRE2 TINAGL1 SMAGP CSDC2 ETHE1 TPM1 RGS3 SEMA3C SLC7A8 ERCC6 MSRB3 SIM2 KRT31 DMD FBXL2 ADAMTS9 TPTE FTL TNS1 ADGRE2 PCED1A SERPINB9 NASP EPB41L2 MYEF2 PIK3R1 LTBP2 PHOSPHO2-KLHL23 CHAC1 SGCE SRPK2 RHPN2 SMAP2 UBE2D4 ADAMTSL1 RBM3 C1QTNF3 PREB FADS1 ARID3A GJA1 TPST2 SH3BGRL3 KIFAP3 MMP10 PPARG PCOLCE2 JUNB TCEA3 SCUBE3 PLXNA3 RGS10 LAMB3 LOC389831 PELI2 SEMA5A PIK3R6 C1S HSD17B14 TBX18 SERAC1 WDFY2 NXF1 TGFBI CCPG1 PDPN USP54 RECQL4 PDGFRL RUNX2 MELK MIOS PLS3 DENND2D ITGA3 C1orf115 CYB5A TANGO6 HES4 SNW1 TTC38 XPO1 REV3L SH3RF2 INF2 STK17B WWC2 SHOX IGFBP5 DHX8 TSPAN12 FCHSD2 SNTG2 SNX27 PRKCZ PODXL LXN TENT5B CDH11 SDC1 CCNF POLN CTNND2 GON4L BDP1 ZNF529 RGS5 NCOA3 ARHGDIB HCFC1R1 VEGFC RAB27A SGMS1 VIM EPHB2 CENPM RAD51C PLEKHA5 HBG2 IGF2BP3 DOCK4 MPPED2 CTSD PTPRO BAZ1A NEDD4L TRPS1 TLE4 PYGB USP53 PYCARD CLTCL1 ZNF185 GLCCI1 GBE1 SLPI ADAMTS2 KCNH1 MBNL1 POLB STAC GTF2I TIPARP PGM1 PCDH18 SLC2A9 TMCO1 MEST NLRP1 PTPN13 STEAP1B SDK1 CRIM1 BMPER ALDH3A1 NID2 SNTB1 TNC RAB11FIP1 MCM6 ID1 UBE2J2 HCLS1 NALCN CNN1 ADD3 BACE2 TRAK1 BDH1 USP44 RBPMS SLC6A15 EMC1 MYBL1 KANK1 SAMD11 CASP1 ARHGAP26 UIMC1 GRB10 KRT81 ATP2A2 SORBS2 TWSG1 RSF1 PRSS12 SMYD5 ANTXR1 COL4A5 VWA5A DYM SKA3 VLDLR GPC1 PTN NLGN4Y SORBS3 HMGCR NCAM1 CGA COL5A3 PEAR1 PDE3B SOBP CDH2 CDH13 CDCP1 ATP2B4 HSDL2 ESPL1 NRP1 ITGA5 NBEA ZNF423 ANXA3 ARID5B TUT4 VWCE IFI6 ITGA2 FHIP2A TRIM11 CYP27B1 ZBTB46 AKR1B10 HERC6 SMCHD1 RASSF3 CENPF CNIH1 PDE1C ACTR3C ARL4C SULF2 EFEMP1 MBNL3 S1PR2 ALPL ETFA NRG2 COL16A1 MFAP5 ZNF608 PALLD KLK5 USP9Y MYPN STOM OMA1 MKLN1 PEX7 TPK1 SEMA6D UTY ADCY4 AFF2 DCAF6 NADK2 MCTP2 PTPRQ AEBP1 OSBPL9 PBLD FGD6 RASGEF1A MBOAT1 PLPP1 CHMP1A FLNB BMP6 TTF2 RAB3A SGIP1 SLC67A1 LRRC61 SLC38A9 SERPINB2 HEPH RIPOR3 DGLUCY PLCD3 ZP1 ALG8 ATP8B1 DPP4 SUSD1 AZIN1 CLIC2 RFLNB ABHD17C WARS1 ITPRID2 STK32B MACF1 PTHLH ASPHD1 FDFT1 ADAMTS6 CAMK2N1 CLDN4 SFXN1 ANKRD29 HPCAL1 NAT14 IP6K2 PLEKHM2 HMCN1 ARID5A TBX2 MLLT3 OSGIN2 TMEM154 TMC6 LAMC2 FBN2 UCHL1 FLI1 HSD17B7 TEK NDRG1 DEPTOR LAMB1 PITPNC1 KLHL5 NLGN1 PSD3 ATP13A3 MYEOV ARMC9 MTARC1 CD109 PDE10A SNAP25 SIPA1L2 ARL17A PLCB4 CSPP1 POLR3G SLC35D1 SEMA6A EEIG2 SHROOM4 SACK1H PFKFB3 HGF PLXNC1 GRAMD1B VCAM1 INSR TEX9 SLC1A3 SFRP1 TRIM2 CIB2 CBLB ZNF584 MAP2K5 SEMA3D MEGF8 TBX15 KRT15 GBGT1 HSPB6 RNF157 LOX PRKAR1B SPATA13 CASTOR2 TPRG1 MATN2 SRGN MANBAL ADARB1 VPS35 NECAB3 TOP2A TIMP3 FAT3 COL5A1 HAS1 EMILIN2 RBP4 HLA-DRB1 GPX3 NES CDCA2 DNAJB4 HNRNPLL COL4A1 BCAS2 NIPBL FNIP2 SMAD3 CTSZ SVEP1 AK4 RASAL2 NET1 AKR1B1 ENDOD1 FAM53B EPG5 NMT2 NFIB TLK1 F3 ABHD3 S100A4 AKR1C2 ITIH5 FOXP1 LMO7 NAB1 PTPN14 CNTNAP3B CFAP251 RASL11B NTHL1 FRMD6 HIPK2 PTPRK CAMK2D SELENBP1 CSAD SOX6 AUTS2 SELENOP CCDC102B ACACB PCNX2 TMOD4 ALDH2 GNL3L PLEC NPR3 UBXN11 TRNP1 MCOLN2 EBF3 DUSP5 CCDC88C HSPB2 ITPK1 ZFPM2 PPIA NEXN STX1A DHCR7 RNF167 COPZ2 SMYD3 RUNX1T1 MYLK ROR1 ABCC4 PRRX1 DEMA1 EXT1 CDT1 TPD52L1 CYP39A1 DLG1 BRIX1 NSDHL SNCA UBASH3B SMC4 TRAPPC4 UCK2 ENC1 MTSS1 MICAL2 SLIT3 LIMA1 TPP2 NLRP2 ITGB4 CKS2 TM7SF2 SKP1 CERS4 COL18A1 LTBP1 THBS3 STK4 TAGLN LYST LRCH1 KIF18A PTPRN2 ICAM1 LTBP4 PTPRE FMN2 HDIP1 SH3BP1 UBE2S DACT3 ABT1 TM4SF1 ISOC1 SEZ6L2 SLC35F2 NR4A3 MYH15 RTN2 CDC45 MYBPH DOK6 PAGE5 FGFR1 CPM EIF4B AMPD3 ACSS2 HERC4 ACTG2 ZNF536 FNDC3B A2M PAMR1 APPL2 GDF15 MYO5A PAPSS1 ERAP2 GALNT12 ABLIM3 COL1A2 INS-IGF2 CTSC ITGA11 ABR FN1 ID3 FNDC3A NUP210 PARP15 SCN9A DMC1 TMEFF2 SFI1 MYO1D NRP2 GMFG RET PRUNE2 RAB3D GCLM ANKS1B LRP1B LRRC8C NTRK2 FBH1 ANPEP COL4A2 PRPS1 N4BP2 DIP2C MTOR LIPG MYOF PCSK9 ITGB5 GRK5 NXN ENAH SORL1 RAPH1 RELL1 SH3RF1 LEPR NETO2 ATP8A1 SLC66A2 CHD7 LITAF SUZ12 SYNE1 PHF10 COL15A1 SNX5 ALPK2 TPM4 MAPK10 ARHGAP18 FTSJ3 LOXL1 SSRP1 RASA1 PPL MCTP1 CTTNBP2 PLCE1 LPIN1 SFMBT2 GNAI1 ARHGEF28 MAST4 TARBP1 COL3A1 PRKDC TBC1D4 C1QTNF5 EPAS1 STXBP2 MSH3 MRPL34 KCNMA1 LAPTM4B TMEM38A MYOCD FHOD3 GRIK2 PRKX PDE5A FBN1 RNF13 MGAT5 TMEM181 LFNG TBC1D2 SLC12A8 CCNO EPS8 RAB31 ELP5 IPO5 DKK1 TSPAN1 VPS13A PAK3 COL6A3 FGF13 IGF2BP1 ALG3 PLEKHA6 ACBD6 IL20RB SPARC QSOX1 DOCK10 RASA2 GRK3 GALNT17 TMSB15A NMU PHF19 PCSK6 ADGRG6 SNX14 HVCN1 ADAM19 PXMP2 ROBO2 GPR68 PGM5 EIF3G NT5DC1 ITGA4 CACYBP CPNE7 KLF5 SH2D5 EGFLAM ABLIM1 RANGAP1 NR4A1 VAMP8 MITF SATB2 VPS35L BICC1 SSBP2 ITGB8 DAPK1 RRM2B STOX2 GRAMD4 PPP4R1 ARID1B CYP2S1 MPHOSPH6 XXYLT1 YME1L1 SEMA3F SLC39A10 KCNQ2 SLC2A13 GOT2 PRICKLE3 CA12 CELSR1 CDC25A GRIK4 DNAI4 NUAK2 HS3ST2 CNOT6 SLC7A1 GULP1 HECW2 LRRFIP2 ZDHHC14 PBX1 CPEB2 ZNF277 MYO1E ACSL4 NTM PARD3 CARD10 KCNQ5 SEMA4D SORT1 UGDH CERCAM MPZL1 SMC5 GPCPD1 SLX1B TNS3 ACAT2 AASS PLD1 FAM117B FADS3 ADK SMAD9 TNIK DSP SPOCD1
Column: Supplementary_Data3.xlsx-g2_VS_g1_p005fc2_c-Unnamed_40
Caption: identified, including 2,545 upregulated and 2,952 downregulated circRNAs in the GC-MSCs (Fig. 1A and **Table SIII**)  Supporting Data

Paper: PMC10251368
